Paper: PMC12065280
Source: Rummagene, which extracts columns of genes from supplementary tables. Genes are given as human symbols even where the study used another organism, and not in the table's order.

Column: 13046_2025_3405_MOESM1_ESM.pdf-1-Nanog
Genes (6): KRT14, FOXF1, ITGB1, RUNX2, CD44, FN1

Column: 13046_2025_3405_MOESM5_ESM.xlsx-DEGs-Table_S4_List_of_total_genes_differentially_upregulated_in_scRANseq_of_cancer_cells_co-cultured_with_TGF-CAF_related_to_Figure_6
Genes (848): TSPO, ATP5IF1, S100A13, IGF2BP2, MORF4L2, EEF1B2, SEC61B, GNG5, RALGPS2, RGMB, CTSB, VDAC1, SEPTIN11, CNBP, DAD1, TMEM158, UBC, IGF2R, DSEL, RPL35A, NDUFS5, SEMA5A, ZBTB20, PRRC2C, NQO1, CACNA1C, CLTA, SRSF9, VDAC2, RAB7A, LY6E, RPL23A, ZBTB38, ATOX1, AP2S1, LAMC1, ECM1, ENO1, UBB, RPL36, TSPAN9, OPTN, LRP1, BAX, SND1, DRAP1, CTSA, PRDX6, PGRMC1, COX7A2, MYL6, EHD2, PTX3, CAVIN1, SKP1, RPL36AL, CAV1, SEC61G, LOX, RPS21, ANXA5, SVIL, ITGB1, FASN, UBL5, SSR4, RAD23B, KCNMA1, TXNRD1, MYDGF, RPLP2, ATP1A1, CTSD, RPN1, RPL10A, SASH1, TAGLN, APLP2, HNRNPC, TMEM119, PERP, H1-4, RRBP1, MX1, MACROH2A1, AFF4, RPL6, TMSB4X, RPL23, RPL5, IFI6, ATP5MC2, REEP5, SERF2, H3-3B, PDIA6, RPL30, RHOBTB3, ATP2A2, IGF1R, LRRFIP2, SNRPD2, FBXL7, YWHAZ, SGIP1, COX4I1, PDGFRB, IQGAP1, EPAS1, PCNX1, SERBP1, MAGI2, SUMO2, RBPJ, LOXL2, TPI1, CEBPB, RND3, RPL37A, S100A10, P4HB, HSPA8, SEMA3C, SEC61A1, CD63, BSG, MICAL2, MGST3, ALDOA, LTBP2, MPZL1, DYNC1H1, DAP, CHCHD2, CXCL14, EXOC6B, MYL9, CCN1, COL6A3, RPS26, CAPRIN1, IGFBP5, EEF1A1, AHNAK, DOCK10, RAP1B, GNB1, ARHGAP22, NALF1, MYH9, MT-ND4, RPL37, ABI3BP, TRIO, HMGB1, ADK, SPTAN1, MAP4K4, PEBP1, ARHGAP29, PLEKHA5, BEX3, GRN, RPL13A, TMED2, TGOLN2, RPL24, CYP51A1, GRAMD2B, SDF4, SLC39A6, FBLN1, SPATS2L, YWHAB, H3-3A, CUTA, MDM2, YBX3, BTF3, TUBB4B, HSP90AB1, PRRX1, TCEA1, PHLDA1, SCFD2, ATP5F1E, FGF2, THY1, NACA, LDHB, YAP1, BACH1, MYOF, RTN4, MRC2, RPL18A, CANX, RPL13, MT-ATP6, WNT5B, MGLL, ANXA2, GOLGA4, PFDN5, TPBG, COX6A1, ARF4, HUWE1, SET, COPA, RNH1, TSC22D1, EXT1, TUBB, EIF3A, ACTG1, TPM2, WWTR1, GSTP1, EMP1, HLA-E, RPL29, PEAK1, NF1, RPL17, FXYD3, LAPTM4A, PGK1, ATP5MC3, FXYD5, DCBLD2, MLF2, LAMB1, CEMIP, C12orf75, CAST, GNG11, ADAMTS12, CAP1, VEGFC, ZFAND3, MSN, SERINC2, RPL14, SEPTIN2, GAPDH, MT1E, UBE2D3, ACTN1, ACSL3, LGALS3, RPS7, CDC42EP3, TTC3, SARAF, TMBIM6, NFAT5, PLEC, NAV1, RPL22, RPL34, CDC42, PRKDC, TNFRSF12A, SRRM2, SPARC, AREG, ATP6V0B, ITPRID2, LPAR1, MYL12A, ITM2B, HINT1, ATP6V1G1, JUNB, SOD1, DLC1, DBI, TGFBI, CD81, RBMS1, INSIG1, TMA7, HSPA9, S100A2, PHLDA2, EGFR, YWHAE, CLTC, FADS1, GABARAPL2, ST13, GLUL, FMNL2, KRT14, RORA, RPL26, NCKAP1, AOPEP, KTN1, OSTC, RPS4Y1, H2AC6, PPIA, NDUFA11, HLA-B, DNAJA1, CDH11, CCBE1, ARPC3, PSAP, TNS3, TM9SF3, RPL35, SOD2, HSPA4, PAPPA, UBA52, HDLBP, SLC20A1, CD99, SELENOF, NDUFA13, F3, RPL31, THBS1, MSMO1, HLA-A, IGFBP4, IFITM1, TRAM1, RABAC1, IFITM3, STARD13, ACTN4, CTNNA1, UQCR11, RPS6, SFPQ, CKAP4, CCND1, CD59, ATP6V0E1, RPS14, NT5E, SLC1A5, ARL6IP5, AKR1C1, LTBP1, MIMS2, SQSTM1, RPS3, IL6ST, PLOD2, CAMK2N1, SLC38A2, TOMM7, NR3C1, UBE2V1, TMEM14C, CALM2, GLIS3, RPS27, AHR, RPS15A, ELL2, SPON2, NTM, EIF4A1, FDFT1, ANXA6, PRSS23, EIF4G1, GRINA, PALM2AKAP2, IGFBP2, HSP90B1, LDB2, HMGA1, ARPC2, MXRA5, CALR, HTRA1, RPS27A, JUND, ASAP1, CAPN2, CALM1, ISG15, CRTAP, RCN3, YWHAQ, RPSA, CST3, RPL41, PTPRM, POLR2L, THBS2, GREM1, SCD, ATP5MK, KRTCAP2, PFN1, LGALS1, MFGE8, CD248, TIMP1, RAB2A, NPTN, AEBP1, SERP1, CD9, FBLN5, RHOC, SDC4, ASPH, RPL18, EEF1D, CLTB, FBN1, RPS9, RAC1, MAP1B, APP, HNRNPA2B1, RACK1, CRIM1, COX6B1, LAMA4, COL6A1, CDK14, MMP1, RPL4, CD44, GNAI2, PABPC1, AKR1B1, RPL32, PDLIM4, ANKRD11, MMP2, NRP1, RPS29, RARRES2, UQCRQ, SH3PXD2A, RPL38, COX5B, CSTB, BIRC6, BZW1, PTTG1IP, SEC31A, MTDH, MACF1, DHCR24, RAB10, RPL10, FGF5, H2AZ1, S100A11, PLP2, ARHGAP24, RPS3A, MT-CO3, TSPAN5, WDR1, IER3, CTTN, ARF1, FTL, HEXA, PGAM1, PTMS, SLC16A6, ZYX, PPP1R14B, EGR1, ACTB, SSR3, APBB2, TAGLN2, KIF5B, CDKN1A, GOLGB1, ZEB1, KDELR2, HMGA2, MARCKS, RPS2, CLIC4, SCARB2, TNFRSF11B, CYB5R3, GAS6, JMJD1C, CDC50A, MBNL1, HSPB1, MTCH1, GUK1, MED13L, ROBO1, VKORC1, TMEM165, ATP5MG, SERPINE2, DDX17, EIF4G2, ATP5F1B, CD46, LIMA1, UBE2H, RPS19, ELOB, RPL8, PRDX1, NDUFB2, MT-ND4L, CALD1, COL6A2, RPS13, CORO1C, EEF2, TMEM50A, COL12A1, NPC2, PSMB1, SP100, CCNI, HSPA5, ITGA6, QSOX1, ITGBL1, DRAM1, ADAM10, RALA, EIF2AK2, FAU, RAI14, FRMD6, MAML2, RPS28, B2M, IL1R1, COL4A2, KRT6A, LPP, LGALS3BP, PRKG1, SERPINH1, RSU1, ATP6V0C, H1-10, DDR2, EDF1, TWIST2, TMSB10, FAP, CD164, SLC25A6, AP2M1, MRPS24, SRP14, UBXN4, MMP3, CTSL, VCL, HYCC1, SDCBP, MYL12B, FLNA, CACNA2D3, ANTXR1, EIF1, MYO1D, RPS23, MT-ND6, ACLY, ADAR, BRI3, RPL7, COL3A1, SPTBN1, RNF213, TPM4, MCL1, REEP3, CTSK, CYBA, FDPS, TKT, VEGFA, MORF4L1, KIF13A, PKM, RPL36A, DSP, SLC25A3, LUM, HNRNPU, TXN, COX6C, TMED9, PPDPF, ATP5F1D, NAV3, FNDC3B, CACNA2D1, RPS27L, SERINC3, OAZ1, TALDO1, CEP170, MAP4, PTGES3, DSTN, ANKRD17, MKLN1, RCN1, MMP14, CAPZB, HNRNPK, TMOD3, NDUFC2, RPS8, STAT1, SUB1, CALU, WNT5A, GNAS, SNX3, TMEM59, S100A4, FSCN1, MT-ND3, ANXA1, PSME2, RPL19, CFL1, MT-ND5, TCF12, BST2, RPS11, PTMA, GPX4, H1-0, TRIP12, NIBAN2, PALLD, RPLP0, CDK6, SH3RF3, RPL15, SERPINE1, SLC5A3, SEC62, MT2A, COL8A1, SMURF2, SMYD3, PEA15, SH3BGRL3, RHOA, BICC1, NME2, GSN, SERINC1, PTPRK, PSMB7, PDIA3, CLDN11, LDHA, EMP3, RPS5, EIF5A, NUCLEOLIN, KDELR1, RPLP1, KRT17, ACTR3, ARPC1B, BASP1, TPT1, C1S, RPL27A, ADAM9, TRPS1, CDH13, EIF2S2, RPS18, COX7C, RPS12, NCOA3, BCAP31, RPL27, FAM114A1, HM13, RBM39, SAMD4A, MT-ND2, CLMP, CNN3, IGFBP6, GSTO1, TM9SF2, DPP4, LMNA, ABCA1, MME, CPXM2, MT-CO1, PDGFRA, ANPEP, ACTR2, GABARAP, DKK3, HLA-C, FAT1, CSNK1A1, MYO1B, PFN2, VCP, CDK2AP1, PTK2, JUN, TPM3, CSDE1, COMT, SEPTIN7, RPS16, PLAU, ERGIC3, RAN, RPN2, LAMP1, COX8A, MT-CYB, PSMD2, RPS4X, TMED10, CTSZ, S100A16, CD151, SURF4, COL1A2, FBN2, ATP6AP2, MGST1, FN1, TUBA1B, GNB2, TIMP2, VIM, RPL11, SNX9, GSPT1, COL5A1, CAV2, ACSL4, SELENOM, RPS25, SGCB, RBFOX2, EIF4G3, ARPC5, FSTL1, DYNLL1, TIMP3, MDH2, PTPN11, ZFP36L1, LRP10, RPS17, RPL12, PARD3B, SLIT2, POMP, GTF2I, G3BP1, LMAN1, FST, ASS1, HPCAL1, GLG1, HNRNPA1, GPNMB, IGFBP7, HDGF, RPL39, ROMO1, TLN1, EEF1G, CLIC1, SAT1, RPL3, COL5A2, RPL21, RPS15, DST, GLS, PSMA7, FADS2, RPL9, TPM1, PTPRG, PDE4DIP, KRT5, PRDX5, VAT1, MT-CO2, MYADM, MT-ND1, RPL28, YBX1, MXRA7, S100A6, PDZRN3, HIF1A, COL1A1, NPM1, HEXB, DCN, ATP1B3, COL4A1, TEAD1, OST4, MRPS6, MIF, IFI27, TNC, PAM, PPIB, PARVA, COXFA4, HSPD1, IL24, PRNP, RPS24, MICOS10, MT-ATP8, NDUFB9, RNASEK, SFN, ATP5MF, HSP90AA1, RPL7A, DDX5

Column: 13046_2025_3405_MOESM7_ESM.xlsx-DEGs-Table_S6_List_of_common_genes_between_bulk_and_scRANseq_of_cancer_cells_co-cultured_with_TGF-CAF_related_to_Figure_6
Genes (150): CCND1, MMP3, PID1, THBS1, MICAL2, NLGN4Y, MYL9, ABCA1, UTY, KRT16, NALF1, SGCD, CCBE1, ITGA5, CTSK, ANTXR2, DDR2, IGFBP5, ITGA8, COL6A3, SPARC, NECTIN3, COL12A1, FBN1, PDE4B, DPP4, PRKG1, COL8A1, WNT5B, APBB1IP, ECM1, COL5A3, ZEB2, ZEB1, PTTG1IP, GALNT5, RNF150, MASP1, CPXM2, FBLN5, SPOCK1, TWIST2, PDZRN3, LTBP1, COL1A2, DKK3, SH3RF3, GPR176, PDGFRB, MMP1, NAV3, FRMD6, FSTL1, PDGFRA, ANXA6, CACNA2D3, SLIT3, AXL, USP9Y, LOX, NTM, BGN, COL5A2, PAG1, COL3A1, KIRREL3, BCAR3, CSGALNACT1, ADAMTS6, MGLL, COL1A1, FN1, COL6A2, COL4A2, RFX8, PLCB4, FGF5, GREM2, EMP1, LDB2, PLAU, SEMA5A, TUBA1A, IGFBP3, PTCHD4, F3, LUM, PAMR1, FAP, DOCK10, WNT5A, FBXL7, TMTC1, COLEC12, LPXN, GREM1, MXRA5, SLC24A3, CPED1, VCAN, ADAMTS12, ZNF521, ETS1, COL4A1, DKK2, CACNA1C, SULF1, FAM180A, MOXD1, MMP2, CEMIP, CDH11, VEGFC, FMN2, BICC1, AREG, PAPPA, EBF1, MRC2, TMEM119, SGIP1, KLF12, RBMS3, BMPER, NPAS2, XYLT1, SYNE1, THBS2, PRRX1, AK5, ROBO2, GRIA3, FBN2, ITGA11, MMP14, TGFBI, AEBP1, TNFRSF21, PRSS23, LAMA4, DIP2C, JAZF1, PRR16, TNC, PRKD1, POU2F2, ADAM12, COL5A1, PTPRM, DLC1

Column: 13046_2025_3405_MOESM9_ESM.xlsx-Gene_module-Table_S8_Co-regulatory_gene_modules_related_to_Figure_8
Genes (709): FGF2, CCDC146, LGALS3BP, RPL22, FBN2, LTBP2, RPL35A, PPDPF, CORO2A, GAPDH, SLC39A14, C1R, RPS16, TREM2, NUPR1, DKK3, FXYD3, RAB38, HERC5, HSP90B1, S100A11, GDF15, PTGS1, SACK1A, DSG3, DOCK10, MT1X, ARID1B, DSP, SLC2A1, CCBE1, STAG1, LAMA3, FBN1, CDH1, VMP1, BRI3, IRX2, PXDN, MT-ATP6, DRAM1, MT-ATP8, LY6K, ACSL3, CXCL3, EFNA5, FN1, EIF2S2, EXOC4, DDR1, RPL41, SLURP2, TIMP3, RPS4X, RPS21, SLURP1, RNF212B, RND3, APP, PCDH7, SEMA4B, GDA, PROM2, COL12A1, RPL18A, CXCL8, HOXD10, RPL23A, MSMO1, DDIT4, CPXM2, NHS, CLMB, HSPB1, CNIH3, PNLIPRP3, PMEPA1, TMEM154, PLEC, S100A14, NXN, DAPK1, TNFSF10, TMEM119, SLC7A11, NCOA3, HTRA1, AHNAK, PKP3, TRIM29, KYNU, PTPRG, SLIT2, ECM1, VAMP8, ANXA3, RPL37A, FTH1, TAGLN, AKR1C2, LGALS7, KCNMA1, S100A9, UPP1, ARHGAP22, CALU, PAPPA, CXCL14, MT-CO1, RPL11, CD44, RPL35, SACK1H, F3, TTC28, LYPD6B, CLSTN1, RPS18, COL4A2, WNT10A, TUBA4A, PSAT1, FST, TPT1, RPS9, FTL, IGFBP2, ISG15, GNG11, CDH8, CKS2, TPM2, IGFBP4, RIPK4, THBS2, CNTN1, LAMC1, RPS13, RFX8, ITGB4, NR6A1, DLG1, RPL32, AQP3, AURKA, SPARC, SYNE2, KRT5, CALD1, PCNX1, ACACA, JAG1, SBSN, SAMD4A, TPM4, SCFD2, TMEM117, GPRC5A, RFX7, SAMD12, GREM1, TENM2, RAMP1, GM2A, KRTDAP, SERINC2, PRRX1, CDH4, ARHGAP24, TRIO, RPL36, SPON2, JAG2, NME2, PERP, MT-ND4L, IGF1R, CTSL, FGFBP1, BCAS3, NCKAP5, TPD52L1, KLF4, DSC3, LUM, SLC22A23, EMP1, IFI6, RORA, SQLE, PRKG1, STARD13, CEMIP, TRAM1, PTX3, RAB5IF, FNDC3B, CPA4, MT-ND2, PPIB, CALM2, MT-CO2, RPLP1, RCN1, IGFBP7, KANSL1, SERF2, PTGR1, TACSTD2, C19orf33, COL4A5, ABCG1, SQSTM1, SDC4, SPRR1B, SLPI, PRXL2A, ZMYND8, PGRMC1, ABTB3, RPL7A, RPL24, GRHL2, FAU, RPL15, SLC22A3, GNGT1, ATP1B3, SNX29, TM9SF3, ASS1, AEBP1, TSHZ2, RPS6, RPL21, SDC1, INVS, LAMA4, RPL13A, RPS28, EIF1, CTSD, COL5A2, FOS, FSTL1, NTM, RABGAP1, CDK14, KRT6B, SREBF1, S100A10, LMAN1, ABCA12, CD24, GJA1, KCNQ5, COL6A2, SULT2B1, PTHLH, KLK8, PSAP, RPL37, PTK2, ATG7, MT-ND1, KRT16, MIF, COL1A1, SFN, ANXA2, CDC20, MAST4, LAD1, RPL10, EIF4EBP1, IFITM1, ANPEP, COL8A1, MAGI1, BST2, RPS15, TNFRSF11B, GJB3, PTPN14, TRAPPC9, BICDL1, TMSB4X, MME, FMNL2, TMBIM6, RTN4, CALML5, ATP2B1, CTSK, CDKN2A, S100A2, OCIAD2, SPINT2, F11R, GLIS3, AKR1B10, RPLP2, MMP2, RPL34, MT-ND5, OASL, UBE2C, IFITM3, CSTA, NT5E, CLDN4, RCN3, KRT6A, ACTB, IRX4, EEF1A1, PHLDB2, PSORS1C2, NALF1, LRMDA, SPDYA, COL1A2, SOD2, RPS27, LAMB3, IL20RB, RABGAP1L, SLC38A1, SLC2A9, ATP5F1E, MT2A, TRIB3, CD63, PRDX1, EPCAM, PCSK9, ALDH3B2, P4HB, DENND1A, RPS3, HINT1, SMYD3, ANXA5, FERMT1, SOX15, PTPRM, MAML2, BNC2, IFI27, CACNA1C, CCND2, RPS12, THBS1, RPS8, ADK, MBD5, APLP2, DIP2B, PKP1, ESRP1, ROMO1, LAMC2, WNT5A, MMP1, MRC2, MXRA5, KRT14, SPATA13, GJB5, LDLR, NRP1, SEMA5A, BICC1, MT-CYB, SURF2, PLA2G4E, CAV1, PRNP, IGFBP6, PRDX5, KRT10, S100A6, CFAP251, KRT80, ACSS2, COL6A3, LAMP1, PILRB, SGIP1, TXNRD1, PLOD2, RPS19, IMMP2L, LRP1, EXOC6B, PSMA7, UBE2S, COL3A1, ARAP2, VAV3, SDK1, ID1, SLC7A5, CEBPD, DCN, PLAAT4, MGST1, ITGA3, EGFR, RPS23, PATJ, CERS3, FAT2, CFAP299, RPS25, SLCO1B3, SEC61A1, LAMA5, COL17A1, TCEA1, TMEM158, PDIA3, OAZ1, EEF1D, RAD51B, NAV3, CYP51A1, NHERF1, BSG, SERPINE1, FBLN5, JUP, IQANK1, DNAJC5, DSC2, SH3BGRL3, AKR1B1, RPS27L, HLA-E, LGR6, FBXO2, CTSB, LGALS1, CTNNAL1, SPRR1A, ASPH, THY1, HEXB, ISG20, SH3RF2, MSI2, ARHGEF4, IL6, DPYD, CD59, PARD3B, LDB2, SYNGR2, GRIP1, TMPRSS4, IFIT2, SLC3A2, CDH3, TIMP1, PARD3, DBI, TMSB10, TNFAIP6, RPL39, LTBP1, S100A8, HLA-B, LSR, PDE7A, CDC50A, MT1E, ABI3BP, ARHGAP26, NDUFB9, PLA2G2F, GAS6, RPL6, OLFML2A, EXT1, HLA-C, GPNMB, ANTXR1, SULF2, RPS14, ZBTB20, CELSR1, MYADM, IL24, CNFN, CCL2, RPS2, ENO1, PRKCA, FBLN1, MMP3, C1S, SH3RF3, LAPTM4A, RPS7, SH3PXD2A, QSOX1, KRT8, BLCAP, RPL17, VPS13B, SEC61B, PDGFRA, PKM, MMP28, FAT1, PPIA, MAP1LC3B, FABP5, CEBPB, MAGI2, RPS27A, ARPC5L, SERPINH1, CACNA2D3, BCAM, RHOD, TPM1, CLDN1, TRPS1, SLC7A8, ATP6V1G1, GRIA3, EPPK1, CLCA2, HLA-A, RASAL2, KCNK1, TIMP2, ABLIM1, ZNF609, SERPINE2, PBX3, PTMA, S100A4, GSTP1, LOXL2, RPL13, DCBLD2, SMIM5, RPL3, NFIA, CXCL6, RPS15A, IGF2R, MAL2, VIM, CD9, RPL19, ACTG1, RPL28, ATP2A2, MCC, KIAA1671, MPZL2, ADAMTS12, TNC, HSPA5, RPL29, MT-ND4, HMGA2, CELSR2, SLC35F3, AMIGO2, TBC1D2, CD81, RPL26, NHSL1, KRT18, TNS4, AREG, STON2, DST, FBXL7, LYPD3, PLXNA2, INPP4B, SEPTIN9, SAT1, PSMB7, PRSS8, MYO1D, CDH13, RPS3A, COL5A1, SIPA1L1, KRT1, PHLDA1, ATXN1, TGFBI, PLEKHA5, HS6ST2, CXCL1, ADGRG1, MT-ND6, WWOX, RPL18, KANK1, SPINT1, COL27A1, BTF3, CCN1, H2AZ1, CALR, IL18, ITM2B, SLC5A3, PTGS2, TP63, DMKN, FADS1, PDIA6, LGALS7B, FGFR3, PFN1, MMP14, AOPEP, CKAP4, DOCK4, VAV2, C12orf75, COL6A1, SACK1B, CANX, ATP1B1, IGSF3, RACK1, MKLN1, LRRC8A, N4BP2L2, KRT17, PCSK1N, SCARB2, STC2, SCD, TANC2, CLTB, RUNX1, COL7A1, ITGA6, B2M, GRN, GPX2, MTHFD2, PTPRK, TINAGL1, CDA, RPL30, PLAU, UQCRQ, RPL7, DPP4, TENM4, PDGFRB, TFPI2, EMP3, PRRC2B, CD99, MT-ND3, ABCA1, ATP1A1, PSD3, WNT5B, ITGB1, LOX, AGAP1, GADD45A, MED27, KLK10, FHIP1A, CD248, EZR, COX6A1, ZEB1, RBCK1, MED13L, MT-CO3, ANK3, RPS24, RRBP1, PPL, RPS5, NCF2, IER3, IL6ST, SLC38A2, FASN, RBMS3, SPIDR, FADS2, HBEGF, IGFBP5, GCLC, RPL12, RPL8, SLC1A5, TXN, PDZRN3, RPLP0, KREMEN2
